Paper: PMC8328460
Source: Rummagene, which extracts columns of genes from supplementary tables. Genes are given as human symbols even where the study used another organism, and not in the table's order.

Column: ECE3-11-10066-s001.docx-1-Region
Caption: into 42 geographical locations (for the abbreviations of locations, see Figure 1 and Table **S1**)  Supplementary Material  Click here for additional data file
Genes (7): CAD, GAPDH, HBS1L, MT-CO1, MT-CO2, MT-CYB, MT-ND5
